Gene lists read by software from the paper's tables and supplementary files (Rummagene). Names were converted to human gene symbols, whatever the organism studied; row order is not kept.

Genes (1295): AADACL3, AADAT, ABCA1, ABCA12, ABCA4, ABCC3, ABCG2, ABHD11, ABLIM3, ACER2, ACHE, ACKR2, ACKR3, ACP3, ACSL4, ACSL5, ACTC1, ACTN1, ACTN4, ACTRT1, ACVR2B, ADAM10, ADAM12, ADAMTS1, ADAMTS20, ADCY10, ADCY7, ADGRF1, ADGRG3, ADGRG6, ADGRL2, ADH1C, ADORA2A, ADRA1D, AFAP1, AFAP1L1, AFF1, AGBL3, AIF1L, AKAP19, AKIRIN2, AKNAD1, ALCAM, ALDH8A1, AMD1, AMPD3, AMZ1, ANGPT4, ANKDD1A, ANKRD2, ANKRD6, ANO2, ANO7, ANTXRL, ANXA1, ANXA4, AOPEP, AP2A2, AP5B1, APBB1IP, APBB2, APH1B, APOBEC2, APOO, AQP1, ARFIP1, ARHGAP17, ARHGAP21, ARHGAP8, ARHGEF16, ARID3A, ARID5B, ARL14, ARL4C, ARNT, ARPC1B, ARRDC4, ARSK, ASAH2, ASAH2B, ASAP1, ASAP2, ASCC3, ASCL2, ASH2L, ASPSCR1, ATF7IP2, ATG4C, ATOSA, ATOX1, ATP11A, ATP12A, ATP2B1, ATP6V1G3, ATP7B, AVEN, AXIN1, AXIN2, AZIN1, B2M, B3GNT2, B4GALT5, BAG3, BAIAP2L1, BAK1, BANF2, BANK1, BARX2, BASP1, BCAR3, BCDIN3D, BEND3, BEST3, BEX3, BHLHA9, BHLHE40, BHLHE41, BICRA, BIN2, BIRC3, BMP6, BMPER, BTC, BZW2, C10orf90, C14orf132, C1QTNF6, C1QTNF7, C1orf105, C1orf115, C1orf21, C2CD3, C5AR1, C6orf141, C7orf33, C9orf152, CABCOCO1, CABLES1, CACNB4, CACUL1, CALD1, CALML5, CAPN11, CAPN2, CAPZA2, CASTOR1, CBLB, CCDC125, CCDC42, CCDC62, CCDC69, CCDC71L, CCDC85C, CCDC90B, CCDC97, CCIN, CCKBR, CCN1, CCNB1, CCND1, CCNE1, CCNG2, CCNYL1, CCR1, CCR5, CCRL2, CCSAP, CD200, CD22, CD34, CD44, CD47, CD55, CD9, CDC34, CDC42BPG, CDC42EP1, CDC42EP4, CDC42SE2, CDC7, CDH1, CDH10, CDH18, CDH5, CDH8, CDK17, CDK19, CDK20, CDKN1C, CDNF, CDO1, CDRT15L2, CDV3, CEBPA, CEBPD, CELA1, CENPE, CEP128, CEP164, CEP295NL, CEP72, CFAP20, CFAP45, CFAP53, CGNL1, CHAC2, CHCHD5, CHML, CHMP1B, CHN2, CHRM2, CHRM5, CHRNA9, CHST11, CHSY1, CITED2, CLCA4, CLDN2, CLDN3, CLDN8, CLIC4, CLINT1, CLIP4, CLMP, CLN5, CLNK, CMTM3, CMTM4, CMYA5, CNOT10, CNOT11, COL11A1, COL15A1, COL16A1, COL21A1, COL6A6, COLEC12, COMMD8, COMTD1, COTL1, COX18, COX8C, CPA1, CPEB4, CPED1, CPNE8, CREB3, CREBL2, CRISP1, CRISPLD2, CROCC, CRY2, CSF1R, CSF2RB, CSGALNACT1, CSH1, CSH2, CSNK1A1, CSNK2A2, CSRNP1, CTBP2, CTIF, CTSL, CTSO, CTTNBP2, CUL2, CUX1, CXCL14, CXCR4, CYB5R3, CYFIP2, CYP26A1, CYREN, CYRIA, CYRIB, CYSLTR2, CYTH3, DAAM1, DAB2IP, DAD1, DAP3, DAPK1, DAW1, DCAF4L2, DCAF5, DDIT4L, DDR1, DDX10, DEK, DENND1A, DENND2A, DEPDC7, DERL3, DFFB, DGKK, DGKZ, DHRS12, DIO2, DIP2B, DIP2C, DKK2, DLG5, DLX4, DLX6, DMAC1, DMAC2L, DMD, DNAJB6, DNAJC1, DNAJC15, DNASE1L3, DNM1L, DNMT1, DOCK5, DOCK9, DOP1B, DOT1L, DPF1, DPY19L1, DPY19L2, DRD1, DSC1, DSEL, DTNBP1, DTWD1, DTX4, DUSP4, DUSP5, DYNC1I2, E2F3, E2F8, EBAG9, EBI3, ECE1, ECH1, EDN1, EED, EEFSEC, EFHC1, EFHD2, EFNA1, EGFR, EGLN3, EHBP1, EHD3, EID3, EIF2B2, EIF2S2, EIF4H, ELAC2, ELF3, ELF4, ELMO1, ELOVL5, ELOVL6, EML4, EML6, ENPP1, ENTPD1, ENTREP1, EPAS1, EPHA3, ERBB2, ERBB3, ERCC4, ERGIC1, ERRFI1, ERVH48-1, ERVMER34-1, ERVV-1, ESD, ESRRG, ETS2, ETV3, EVA1B, EXOC6, EXOC6B, EXT1, F11R, FABP12, FABP2, FABP5, FABP7, FADS2, FAM107B, FAM110A, FAM13A, FAM151B, FAM156A, FAM170A, FAM174A, FAM174B, FAM178B, FAM81A, FAM89A, FAM9C, FAN1, FANK1, FAT2, FBLN1, FBXL5, FBXO32, FBXO33, FCHSD2, FEM1C, FEZ2, FGF1, FGFBP1, FGFR2, FGFR3, FGFRL1, FHDC1, FHL2, FHOD3, FKBP1A, FLNB, FLRT3, FLT1, FLT4, FLVCR2, FMN1, FMNL2, FNDC3A, FNDC3B, FNIP2, FOLR3, FOS, FOSL2, FOXB2, FOXE3, FOXO6, FPR3, FRS2, FRYL, FSCN1, FSTL1, FSTL3, FURIN, FXYD5, FYCO1, FZD1, FZD5, GAA, GAB2, GADD45A, GADD45B, GALNT11, GALNT2, GALNT6, GALNTL6, GAPT, GATA3, GATA6, GBA3, GCLC, GCM1, GCNT4, GCSH, GEMIN6, GFRA1, GHSR, GJA1, GJA5, GLDC, GLDN, GLI3, GLRX, GLS, GM2A, GMCL1, GNA12, GNAI1, GNE, GNG11, GNPDA2, GNPNAT1, GOLGA6L2, GOLPH3, GPATCH11, GPM6A, GPR132, GPR137, GPR150, GPR161, GPR32, GPR78, GRAMD2A, GRAMD2B, GRB10, GREB1L, GREM2, GRHL1, GSDME, GSE1, GSK3B, GSTA3, GSTM3, GTPBP2, GUCA2A, H3-4, HABP2, HAPLN3, HAS3, HCAR2, HDAC5, HEG1, HERC3, HES1, HEXB, HIP1, HK2, HMBOX1, HMGN3, HMHB1, HMOX1, HPCAL1, HPGD, HRH1, HS6ST1, HSD3B1, HSPBAP1, HSPG2, HSPH1, HTR1E, HTT, HUNK, HUS1, HYI, ICA1, ID3, ID4, IDH1, IER5, IFI6, IFNA1, IFNK, IGFBP3, IGFL1, IGSF23, IGSF3, IGSF9B, IL17D, IL1R1, IL1RAP, IL20RA, IL22RA2, IL32, IL36R, IL6ST, IMMP2L, IMPA2, IMPG1, INAVA, INCENP, INO80C, INPP4B, INSIG1, INSR, INVS, IQGAP1, IQGAP3, IQSEC1, IRF2BP2, IRF2BPL, IRF8, ISM2, ITGA1, ITGA6, ITGAV, ITGB1, ITIH5, ITPR2, ITSN1, ITSN2, IVNS1ABP, JAM3, JARID2, JPH2, JUP, KANK1, KBTBD3, KCNIP2, KCNJ16, KCNQ1, KCTD7, KGD4, KIAA0040, KIAA0232, KIAA1328, KIAA1614, KIAA1671, KIF26B, KLF11, KLF13, KLF3, KLF4, KLF6, KLHL2, KLHL29, KLHL32, KRT19, KRT33A, KRT7, KRTAP19-8, KRTCAP2, KSR1, KYAT1, LACTBL1, LAMA3, LAMA4, LAMB1, LAPTM4A, LATS2, LBR, LDHD, LGALS3, LGALS9, LGI1, LGI2, LHFPL6, LIFR, LIMD1, LIMK2, LIPK, LIPT2, LITAF, LLGL2, LMO4, LMX1B, LOXL2, LPP, LRCH1, LRFN5, LRRC1, LRRC32, LRRC8B, LRRFIP1, LSM3, LSM4, LVRN, LYN, LYRM9, LYVE1, MACC1, MACF1, MACIR, MAGEB2, MAGEF1, MAGOH, MAGOHB, MAML3, MANBAL, MAOA, MAP3K14, MAP3K8, MAP4K4, MAPK3, MAPK4, MAPK8IP3, MAPKAPK5, MARCKS, MAVS, MBD3, MBL2, MCCC2, MCTP2, MDH1, MDM2, MEAK7, MED13L, MED16, MED18, MED4, METTL21A, METTL21C, METTL27, METTL4, METTL6, MEX3B, MFSD11, MFSD2A, MGAT3, MGAT5B, MGLL, MICAL2, MICOS10, MIIP, MKLN1, MLXIP, MMD, MMP2, MMP24OS, MOB3A, MORC3, MREG, MRGPRX2, MRPL4, MSH6, MSX2, MTHFD1L, MTMR10, MTMR2, MTMR7, MTSS2, MTUS1, MYC, MYEOV, MYH10, MYH9, MYL10, MYL7, MYLIP, MYO10, MYO18A, MYO18B, MYO1B, MYO1E, MYO6, MYO9B, MYOF, N4BP3, NABP1, NANOG, NAP1L3, NAPEPLD, NAV1, NAV2, NAXD, NBEAL1, NBPF1, NBPF3, NCALD, NCF4, NCOR2, NDFIP1, NDUFB6, NECTIN4, NEDD4L, NEK6, NFE2L3, NFKBIA, NFU1, NFYB, NIBAN2, NIM1K, NIPAL1, NLRP7, NLRP9, NMNAT2, NMNAT3, NOCT, NOG, NOS2, NOX4, NPAS3, NPFFR2, NR2F2, NR3C1, NR5A1, NRBF2, NRIP1, NRK, NRP1, NRXN3, NSD3, NSFL1C, NSUN7, NT5C2, NT5E, NTN1, NUAK1, NUAK2, NUF2, NUFIP2, NUP153, NXNL2, OCIAD2, OLFML1, OLR1, OPA3, OPRK1, OR13D1, OR1C1, OR1I1, OR2AT4, OR5H1, OR8S1, OR9Q1, OSBPL6, OTOS, OTUD3, OXA1L, OXGR1, PABIR1, PACSIN2, PADI1, PAG1, PAK4, PAK6, PALLD, PALM2AKAP2, PAPPA2, PARP11, PARVA, PATJ, PATL2, PAXX, PCARE, PCDH10, PCED1B, PCMTD1, PCNX1, PCSK5, PCSK6, PDE4D, PDGFB, PDK1, PDLIM3, PDLIM5, PEF1, PELO, PFDN4, PFKP, PGA5, PGCKA1, PGF, PGPEP1L, PGRMC2, PHF20, PHLDA1, PHLDB2, PHYHIP, PIAS1, PID1, PIM1, PIM3, PIP5K1C, PIPOX, PISD, PKP2, PKP4, PLA2G2C, PLA2G6, PLAAT2, PLAC8, PLAC9, PLAU, PLCE1, PLCL2, PLEK2, PLEKHA1, PLEKHA2, PLEKHA6, PLEKHG6, PLIN2, PLPP7, PLS1, PLXDC2, PLXNA1, PLXNA2, PLXNB2, PLXND1, PNKD, POLI, POM121L12, POP4, PPARG, PPFIBP2, PPIF, PPM1L, PPP1R15B, PPP2R2A, PPP2R3A, PPP4R3A, PRAG1, PRKAG2, PRKAR1A, PRKCH, PRKCZ, PRMT9, PSAP, PSD4, PSG1, PSG11, PSG2, PSG3, PSG4, PSG5, PSG7, PSMD1, PSMD12, PSPC1, PSRC1, PTCD2, PTEN, PTGER4, PTGES, PTGIS, PTK2, PTK2B, PTN, PTPN1, PTPN14, PTPN20, PTPN3, PTPRE, PTPRF, PTPRS, PTTG2, PUM1, PWWP2B, PXDC1, PXDN, PXN, PXYLP1, QKI, QPCT, QPRT, QSOX1, RAB11A, RAB17, RAB20, RAB6A, RAB6C, RAD21, RAD23B, RAG2, RAI14, RALBP1, RANBP3L, RAP2A, RAP2B, RAPGEF1, RASGRF2, RASL11B, RBFOX2, RBL2, RBM47, RBPMS, RCC2, RDX, RECQL5, RELL1, RFFL, RFK, RFX7, RGL1, RGPD3, RGS18, RHBDD2, RHOB, RHOBTB3, RHOU, RHPN2, RILPL1, RIOK1, RIPK2, RIPK4, RNF157, RNF19B, RNF217, RNLS, RPA4, RPL17, RPN1, RPSA2, RPUSD3, RREB1, RXRA, RYBP, S100P, SAA1, SASH1, SATB1, SAXO6, SAYSD1, SCAF4, SCARA3, SCGB1A1, SCML4, SCOC, SCUBE1, SDC1, SDK1, SDK2, SDR16C5, SEC14L1, SECISBP2L, SEMA3D, SEMA4B, SEMA6D, SERPINB2, SERPINB7, SERPINB9, SERPINE1, SESTD1, SETD3, SETMAR, SFRP1, SGK1, SH2D4A, SH3BP4, SH3BP5, SH3GL3, SH3GLB1, SH3KBP1, SH3PXD2B, SH3RF2, SHCBP1L, SHLD2, SIAH1, SIN3B, SIPA1L2, SIT1, SKP2, SLC10A1, SLC13A4, SLC18A1, SLC1A7, SLC20A2, SLC22A11, SLC23A2, SLC25A15, SLC25A19, SLC25A37, SLC25A44, SLC29A3, SLC2A1, SLC2A14, SLC2A3, SLC34A2, SLC35F5, SLC35F6, SLC38A11, SLC39A10, SLC39A8, SLC43A2, SLC4A3, SLC5A10, SLC60A2, SLC6A11, SLC6A2, SLC6A4, SLC7A14, SLC7A2, SLC7A6, SLC7A8, SLC8A1, SLCO2A1, SLCO4A1, SLN, SLTM, SMAD3, SMARCA2, SMARCA4, SMKR1, SMTN, SMURF2, SMYD3, SNRNP35, SNRPE, SNTG1, SNX13, SNX2, SNX24, SNX27, SNX32, SNX5, SNX6, SOAT1, SOS2, SOWAHC, SOX30, SP3, SPATA13, SPATA16, SPATA3, SPATS1, SPNS2, SPOUT1, SPTLC3, SPTSSA, SRD5A2, SRGAP1, SRGAP2, SRI, SRRM1, SSH2, SSTR4, ST3GAL1, ST3GAL2, ST6GAL1, ST6GALNAC2, STAT1, STH, STK10, STK31, STMN2, STON2, STS, STT3B, SULT2B1, SUSD1, SVIL, SVOPL, SYBU, SYDE2, SYNDIG1L, SYNE3, SYNJ2, SYNPO, SYPL1, SYT12, SYT16, SYT17, SYT8, TAB1, TAC4, TACC1, TAF1B, TAFA2, TANC2, TANGO6, TARBP1, TBC1D32, TBCC, TBX3, TCEA3, TCF12, TCF7L1, TCF7L2, TCP11L1, TDRP, TEAD1, TECPR1, TENM3, TENT2, TENT5A, TESMIN, TET3, TFAP2C, TFDP2, TFPI, TGFBR2, TGFBR3, TGM2, THG1L, THSD7A, TIAM1, TIAM2, TIMP3, TIMP4, TINAGL1, TIPARP, TJP2, TK2, TLE1, TLE3, TLE5, TLE6, TLK1, TLL1, TMC1, TMC5, TMED10, TMEM144, TMEM17, TMEM184B, TMEM41B, TMSB10, TMTC3, TNFAIP2, TNFAIP8, TNFSF10, TNS3, TOGARAM2, TOM1L2, TOR1AIP2, TPBG, TPD52L1, TPM1, TPM4, TRAF3, TRDN, TREH, TRIB1, TRIL, TRIM2, TRIM24, TRIM33, TRIM63, TRIM71, TRIO, TRIT1, TSEN2, TSLIG3B, TSPAN11, TSPAN14, TSPAN9, TTC23L, TTC39C, TTC7B, TUBA1C, TUBB6, TULP1, TXLNB, TXN2, TXNRD1, TYW5, UBALD2, UBASH3B, UBE2E1, UBE2E2, UBE2F, UBE2H, UBE2J1, UBE2Q2, UBE2V2, UBXN11, UGCG, UGP2, ULK4, UNC45B, UPP1, UQCRHL, URB2, USE1, USH2A, USP32, USP43, UTP6, VANGL1, VASP, VAV2, VCAN, VEGFA, VGLL1, VGLL3, VIT, VSIR, VSTM5, WDR1, WDR4, WDR53, WDR72, WDR75, WDR89, WEE1, WIPF1, WIPI1, WNT11, WNT5A, WNT7A, WWC1, WWC3, XAGE2, XAGE3, XCR1, XRCC2, XRCC4, XYLT1, YPEL2, YTHDC1, ZBTB10, ZFAND3, ZFAND5, ZFHX3, ZFP36L1, ZG16B, ZMIZ2, ZNF133, ZNF175, ZNF254, ZNF331, ZNF350, ZNF395, ZNF397, ZNF431, ZNF432, ZNF439, ZNF462, ZNF468, ZNF488, ZNF518B, ZNF552, ZNF562, ZNF608, ZNF611, ZNF613, ZNF648, ZNF704, ZNF750, ZNF83, ZNRF3, ZSWIM6
Column: 41467_2024_45669_MOESM6_ESM.xlsx-P300_EVTD8-Closest_Gene

Genes (750): AADACL3, AAK1, ABCA1, ABCA12, ABCA4, ABCC3, ABCG2, ABLIM2, ACER2, ACKR2, ACKR3, ACSL5, ACTN1, ACTN4, ADAM10, ADAM12, ADCY10, ADCY7, ADGRL2, ADGRV1, ADRA1D, AFAP1L1, AHNAK, AHRR, AK7, AKAP6, ALDH8A1, ALK, AMD1, AMPD3, ANGPT4, ANKDD1A, ANKRD55, ANKRD6, ANO7, ANXA1, ANXA4, AOPEP, AP2A2, AP5B1, APBB1IP, APBB2, APOO, ARFIP1, ARHGAP17, ARHGAP21, ARHGAP31, ARHGEF16, ARHGEF3, ARHGEF7, ARID3A, ARID5B, ARMH3, ARNT, ARNT2, ARSG, ARSK, ASAP3, ASPSCR1, ATOX1, ATP11A, ATP2B1, ATP6V1B1, ATP7B, ATP8B4, AXIN1, AXIN2, B2M, B4GALT5, BABAM2, BAG3, BAIAP2L1, BANK1, BASP1, BCAR3, BDP1, BEST3, BICRA, BIN2, BMPER, BZW2, C10orf90, C14orf132, C1QTNF6, C1orf105, C1orf115, C1orf21, C2CD3, C5AR1, C6orf141, CABLES1, CACNB4, CALD1, CAPN11, CAPN2, CATSPERB, CC2D2A, CCDC125, CCDC62, CCDC69, CCDC85C, CCKBR, CCNE1, CCSAP, CD44, CDC37, CDC42EP4, CDH1, CDH18, CDH5, CDK14, CDK19, CDKAL1, CDKL1, CDNF, CDO1, CDYL2, CEP128, CEP41, CEP72, CFAP53, CGNL1, CHCHD6, CHN2, CHRM5, CHSY1, CILK1, CITED2, CLMP, CLNK, CMIP, CNOT10, CNOT11, COL15A1, COL16A1, COL4A2, COLEC12, COTL1, CPED1, CPN2, CPT1A, CREBL2, CRIM1, CRISPLD2, CRYL1, CSF2RB, CSGALNACT1, CSH1, CSNK1A1, CSRNP1, CTDSPL, CTIF, CUX1, CYFIP2, CYP11A1, CYRIA, CYRIB, CYS1, CYTH3, DAAM1, DAB2IP, DAP3, DAW1, DCAF5, DDX10, DENND1A, DFFB, DGKZ, DIAPH2, DIP2B, DIP2C, DIS3L2, DLG2, DLG5, DMD, DNAH14, DNAJB6, DNAJC1, DNAJC15, DNASE1L3, DNM2, DNMT1, DOCK5, DOCK9, DOP1B, DOT1L, DPY19L2, DSCAML1, DTX4, E2F8, ECE1, EDN1, EEFSEC, EFHC1, EFNA3, EGFR, EHD3, EIF4G3, ELF4, ELMO1, ELOVL6, EML6, ENC1, ENPP1, ENTREP1, EPHB2, ERBB2, ERBB3, ERC2, ERCC4, ERICH1, ERRFI1, ERVMER34-1, ERVV-1, ESRRG, EXOC6, EXOC6B, EXT1, F11R, FADS2, FAIM2, FAM107B, FAM110A, FAM13A, FAM151B, FAM156A, FAM163A, FAM174B, FAM178B, FAM81A, FANK1, FBLN1, FBXO32, FERMT2, FGF1, FGFBP1, FHDC1, FHL2, FHOD3, FLNB, FLT4, FMNL2, FNDC3A, FNDC3B, FNIP2, FOXJ3, FOXO1, FPR3, FRMD4A, FRMD6, FRYL, FYCO1, GAA, GAB1, GAB2, GALNT11, GALNT2, GAPT, GATA6, GLDC, GLDN, GLI3, GNA12, GNAI1, GNE, GNG12, GNG7, GPR132, GPR156, GPR161, GPR32, GPR78, GRAMD2A, GRAMD2B, GRB10, GRB2, GREB1L, GRHL1, GRK3, GRK4, GRK5, GSAP, HABP2, HCAR2, HDAC5, HECW1, HERC3, HES1, HIP1, HK2, HMBOX1, HPCAL1, HRH1, HS6ST1, HSPBAP1, ID3, IDH1, IFI6, IFT88, IGF1R, IGFL1, IGSF3, IGSF9B, IL1R1, IL1RAP, IL1RAPL2, IL22RA2, IMPA2, INAVA, INO80C, INPP4B, INSIG1, INSR, INVS, IQGAP1, IQGAP3, IQSEC1, ITGA1, ITGB1, ITIH5, ITPR1, ITPR2, ITSN1, ITSN2, JARID2, JAZF1, JPH2, KANK1, KCNJ16, KCNK1, KCNQ1, KIAA1217, KIAA1671, KIF26B, KLF13, KLHL2, KLHL29, KLHL32, KLRG2, KRT19, KSR1, KYAT1, L2HGDH, LAMA3, LAMB1, LARS2, LATS2, LDLRAD3, LGR4, LHFPL6, LIMA1, LIMK2, LINGO2, LIPC, LLGL2, LMO4, LRCH1, LRP8, LRRC8B, LRRFIP1, LYN, LYRM9, MACC1, MACF1, MACROD2, MAG, MALRD1, MAML2, MAML3, MANBAL, MAOA, MAP3K8, MAP4K4, MAPK4, MAPT, MAVS, MBD2, MBD3, MCTP2, MED16, MEIS2, MET, METAP1, METTL21C, METTL6, MFSD11, MGAT3, MGAT5B, MGLL, MGME1, MICAL2, MKLN1, MLXIP, MMP24, MOB3A, MOB3B, MREG, MSANTD2, MTHFD1L, MTMR12, MTMR7, MTUS1, MYEOV, MYH9, MYL10, MYO10, MYO18A, MYO1B, MYO6, MYO7B, MYO9B, MYOF, NAV2, NBDY, NBEAL1, NBPF1, NBPF3, NCALD, NCF4, NCMAP, NCOA7, NCOR2, NECTIN4, NEDD4L, NEK6, NET1, NEURL1, NIBAN2, NLRP7, NLRP9, NOS2, NOX4, NPFFR2, NR6A1, NRXN3, NSD3, NT5E, NTN1, NUAK2, NUF2, NUP153, NVL, NXNL2, OCIAD2, OGDH, OLFML1, OPA3, OPN3, OR5H1, OR8S1, OSBPL3, OSBPL6, PACSIN2, PADI1, PAG1, PALLD, PARVA, PATJ, PATL2, PCSK5, PCSK6, PDE4D, PDK1, PDLIM5, PDSS2, PFKP, PGCKA1, PGF, PGM5, PGRMC2, PHF20, PIK3C2B, PIM1, PIP5K1C, PIPOX, PKD1L2, PKP2, PKP4, PLA2G6, PLAAT3, PLCE1, PLEKHA2, PLEKHA6, PLPP7, PLS1, PLXNA2, PLXNB2, PLXND1, POLH, POP4, PPARG, PPFIBP2, PPM1L, PPP2R3A, PRKAG2, PRKCE, PRKCH, PRKCZ, PSAP, PSD4, PSG1, PSG11, PSG2, PSG4, PSG5, PSG7, PSG9, PSMD1, PTBP3, PTGES, PTK2, PTK2B, PTN, PTPN14, PTPN3, PTPRE, PWWP2B, PXDN, PXN, QPRT, QRICH2, QSOX1, RAB20, RAB6A, RAB8B, RAD23B, RAD51B, RAI14, RALBP1, RAPGEF1, RASGRF2, RBM47, RCOR1, RERE, REV3L, RGL1, RHBDD2, RHOBTB3, RHPN2, RILPL1, RIOK1, RIPK4, RNF157, RNLS, RPSA2, RXRA, S100P, SAP30BP, SASH1, SAYSD1, SCARA3, SCFD2, SCOC, SCUBE1, SDK1, SEC14L1, SEMA3D, SEMA5A, SEMA6D, SERPINB2, SERPINB7, SESN2, SGMS1, SGPP1, SH2B2, SH3BP5, SH3KBP1, SH3PXD2A, SH3PXD2B, SH3RF2, SH3RF3, SHLD2, SHROOM4, SIPA1L3, SIT1, SKP2, SLC13A4, SLC1A7, SLC20A2, SLC22A11, SLC29A3, SLC2A14, SLC2A3, SLC38A11, SLC43A2, SLC49A4, SLC6A2, SLC6A4, SLC7A2, SLC7A6, SLC7A8, SLC9A9, SLCO4A1, SMAD3, SMARCA4, SMYD3, SNRPE, SOAT1, SOBP, SORBS2, SOX30, SPATA13, SPATA16, SPATA3, SPIDR, SPTLC2, SPTLC3, SRGAP1, SRGAP2, SSH2, ST18, ST3GAL2, ST3GAL6, ST6GAL1, STAT1, STK10, STK31, STK40, STON2, STYK1, SULT2B1, SVOPL, SWT1, SYBU, SYN2, SYN3, SYNE1, SYNE3, SYNGR1, SYNJ2, SYT12, SYT17, TACC1, TAF1B, TAFA2, TANC1, TANC2, TANGO6, TARBP1, TBC1D1, TBC1D10A, TBCD, TCF12, TCF7L2, TCP11L1, TEAD1, TEAD4, TECPR1, TENM3, TET3, TFDP2, TFPI, TGFBR3, TGM2, THRB, THSD7A, TIAM1, TIAM2, TINAGL1, TJP2, TK2, TLE1, TLE6, TLK1, TLN1, TLN2, TMC1, TMC5, TMSB10, TMTC3, TNFAIP8, TNFRSF8, TNR, TNS3, TOGARAM2, TOM1, TOM1L2, TOMM20, TP63, TPM4, TRAF3, TRDN, TRIB1, TRIM71, TRIO, TRIT1, TRPM1, TSPAN11, TSPAN14, TTC39C, TTC7B, TUBA1C, TUFT1, TXK, TXN2, TXNRD1, UBASH3B, UBE2H, UBE2J1, UBTD1, UBXN11, UGCG, UGP2, UNC45B, UNC5B, UNC79, UPF2, UPP1, USP32, USP43, UTP6, VAC14, VAV2, VCAN, VGLL1, VGLL3, VIT, VMP1, VPS13D, VTI1A, VWCE, VWF, WDFY2, WDR53, WEE1, WIPF1, WNT7A, WWC1, WWC3, WWTR1, XPR1, XRCC2, XRCC4, ZFAND3, ZFAT, ZFHX3, ZMIZ1, ZNF254, ZNF331, ZNF468, ZNF552, ZNF562, ZNF608, ZNF611, ZNF613, ZNF714, ZNF83, ZNF841, ZNRF1, ZNRF3
Column: 41467_2024_45669_MOESM6_ESM.xlsx-P300_EVTD8-Overlap_Genes

Genes (210): A4GALT, ABCA4, ABCG2, ACTG1, ADCY10, ADGRF1, AFAP1, AHNAK, ANK1, ANKS1A, APBB2, ARHGAP23, ARHGAP8, ARID3A, ARID5B, BCAT1, BCL9L, BEX3, BHLHE41, BIN2, BIRC3, BMP6, BTBD19, BZW2, CALML5, CCBE1, CCNE1, CCR5, CCRL2, CDH5, CDKN1C, CEBPA, CFAP300, CHI3L2, CLDN3, CLNK, CNOT11, CROCC, DAP3, DGKD, DLC1, DLG5, DNAJC15, DOCK9, DPRX, DUSP5, DUSP6, ECH1, EEFSEC, EFNA1, EGLN3, ELF3, ENTREP1, ERP27, ERRFI1, ERVH48-1, FABP7, FAM9B, FGFR2, FLNB, FNDC3B, FSCN1, FTH1, FZD5, GAB2, GATA2, GATA3, GCLC, GCM1, GJA1, GNA12, GRAMD2A, GREB1L, GSE1, H3C4, HCAR2, HHAT, HPDL, HSPB3, HSPG2, IER2, IFI6, IL6, INAVA, INCENP, INSIG1, KLF6, KRT19, KRT8, LAMA1, LAMA5, LGALS9, LMOD3, LRP2, LRRFIP1, LSM3, MANBA, MBL2, MBNL2, MCCC2, METTL27, MSX2, MTMR2, MYOF, NABP1, NBPF15, NBPF20, NCOR2, NEK6, NFRKB, NKAIN1, NLRP7, NMNAT2, NR2F2, NUAK2, NUDT4B, NXNL2, OR5H15, PALM2AKAP2, PARVA, PDE4D, PDIA6, PDLIM1, PIAS1, PIM1, PIP4K2A, PIP5K1C, PKD1L2, PLEKHA6, PLPP7, PODXL, PPIAL4G, PRR5, PSG2, PSG5, PTGES, PTK2, PTMA, PTN, RAB11FIP4, RAB17, RAD23B, RALBP1, RANBP3L, RAPGEF1, RBM47, RBPMS, RCOR1, RECQL5, RGPD1, RXRA, S100A10, SCAF4, SEMA4C, SEMA6D, SETBP1, SETMAR, SH3KBP1, SHISA5, SLC1A3, SLC2A14, SLC2A3, SLC38A1, SLC4A3, SLC7A2, SLC7A8, SP2, SP3, SPIN1, SPSB4, SPTSSA, STARD13, SUSD2, SVOPL, SYNJ2, TAC4, TAGLN2, TCF7L2, TEAD1, TENM3, TET2, TEX14, TEX44, TEX46, TFAP2C, THSD7A, TLL1, TNRC18, TNS3, TRIM29, TSEN2, UBE2F, UBE2H, UPP1, VIT, WBP1L, WDR48, WDR89, WWC1, XCR1, ZBTB7B, ZBTB7C, ZFHX3, ZFP36L1, ZNF362, ZNF488, ZNF594, ZNF626, ZNF83, ZNRF3
Column: 41467_2024_45669_MOESM6_ESM.xlsx-MED1_TSC-Closest_Gene

Genes (122): ABCA4, ABCG2, ABLIM2, ACTG1, ADCY10, AHNAK, AMOTL2, ANK1, ANKS1A, AOPEP, APBB2, ARHGAP23, ARID3A, ARID5B, BCAT1, BIN2, BZW2, CDH5, CEBPA, CFAP300, CLNK, DAP3, DGKD, DLC1, DLG5, DLGAP1, DNAJC15, DOCK9, DPRX, EEFSEC, ELF3, ENTREP1, ERP27, FAM178B, FGFR2, FLNB, FNDC3B, FRMD4B, FRMD6, GAB2, GNA12, GRAMD2A, GREB1L, H3C4, HCAR2, HHAT, HSPG2, IER2, INAVA, KRT19, KRT8, KSR1, LAMA5, LRP2, LRRFIP1, MAML2, MANBA, MBNL2, MSX2, MYOF, NEGR1, NEK6, NLRP7, NMNAT2, PARVA, PDE4D, PDLIM1, PIP4K2A, PIP5K1C, PKD1L2, PLEKHA6, PLPP7, PRR5, PTCH2, PTGES, PTN, RAB11FIP4, RAD23B, RAD51B, RALBP1, RAPGEF1, RBM47, RXRA, S100A10, SAP30BP, SEMA6D, SETBP1, SH3KBP1, SHISA5, SLC1A3, SLC2A14, SLC2A3, SLC38A1, SLC7A2, SLC7A8, SPSB4, STARD13, SVOPL, SYNJ2, SYTL3, TCF7L2, TEAD1, TENM3, TEX14, THRB, THSD7A, TMEM45B, TNRC18, TNS3, TSPAN14, UBE2H, UPP1, VTI1A, WBP1L, WWC1, ZBTB7B, ZBTB7C, ZFHX3, ZNF594, ZNF611, ZNF626, ZNRF3
Column: 41467_2024_45669_MOESM6_ESM.xlsx-MED1_TSC-Overlap_Genes

Genes (492): A2ML1, A4GALT, AAK1, ABCA4, ABCG2, ABHD11, ACOD1, ACTN1, ACTN4, ADAMTS1, ADAMTS20, ADCY10, ADGRF1, AFAP1, AFAP1L1, ALDH8A1, AMD1, AMPD3, ANGPT4, ANXA1, AP5B1, APBB1IP, APH1B, ARHGAP8, ARID3A, ARID5B, ARL4C, ARNT, ARRDC3, ASCL2, ASH2L, ASPSCR1, ATF7IP2, AVEN, AXIN1, AXIN2, AZIN1, BCL9L, BEX3, BHLHA9, BHLHE41, BICRA, BIN2, BTC, BTG1, BZW2, C14orf132, C1QTNF6, C1orf21, CACNB4, CALML5, CBLB, CBX7, CCNB1, CCNE1, CCR1, CCR5, CCRL2, CD200, CD47, CD9, CDC42EP4, CDC42SE2, CDH5, CDK17, CDK7, CDKN1C, CEBPA, CENATAC, CEP128, CGA, CGB5, CHI3L2, CHMP1B, CHRNA9, CHSY1, CLDN3, CLIC4, CLIP1, CLNK, CMTM3, CMYA5, CNOT11, COBLL1, COL11A1, COL21A1, COL4A2, COLEC12, CPA1, CPEB4, CROCC, CRYBG2, CSF2RB, CSGALNACT1, CSH1, CSNK1A1, CSRP1, CTSL, CYRIA, CYTH3, DAD1, DAG1, DAP3, DAZL, DCAF5, DDR1, DENND2A, DGKZ, DIO2, DIP2B, DLG5, DLX4, DOCK9, DOT1L, DPRX, DSC1, DUSP5, ECH1, EEF1A1, EEFSEC, EFNA1, EGLN3, EIF2B2, EIF4H, ELF3, EPAS1, EPHB4, EPS15L1, ERG28, ERRFI1, ERVH48-1, ESD, ESRRG, FAM156A, FAM50B, FBLN1, FCHSD2, FDX1, FGFBP1, FHDC1, FHL2, FLNB, FNDC3B, FOS, FOSL2, FOXN2, FOXO6, FSCN1, FSTL3, FURIN, GAB2, GADD45G, GALNT2, GATA2, GATA3, GCLC, GCM1, GCSH, GDF15, GJA5, GLDC, GLI3, GNA12, GPM6A, GPR137, GPR32, GPR78, GRAMD1B, GRAMD2A, GREB1L, GREM2, GRHL1, GSE1, GSK3B, GUCA2A, HCAR2, HDAC5, HEG1, HERC3, HMOX1, HRH1, HS6ST1, HSD3B1, HSPB1, HYI, ID3, IER2, IER5, IFNK, IGF2BP3, IGFL1, IGSF3, IGSF5, IL17D, IL1RAP, IL6ST, INCENP, IQSEC1, IRF2BP2, IRF2BPL, ISM2, ITGB1, JUP, KCNQ1, KCTD7, KIAA0232, KIAA1328, KIAA1671, KIF14, KLF6, KLLN, KLRG2, KRT33A, KRT8, KRTCAP2, KSR1, LAMA4, LAMC2, LAPTM4A, LDHD, LENEP, LEP, LGALS3, LGALS9, LHX2, LIFR, LMO4, LRCH1, LRRC32, LRRFIP1, LRTM1, LSM10, LSM3, LSM4, LYN, LYVE1, MAML3, MAN1A2, MAOA, MAPK8IP3, MAST4, MBL2, MBNL2, MCCC2, MED13, MED16, METTL21C, METTL27, METTL4, MGAT3, MGLL, MICALL1, MICALL2, MLLT1, MMP14, MNT, MPRIP, MRPL4, MSX2, MTHFD1L, MTMR2, MTMR7, MTSS2, MYLIP, MYO10, MYO18B, MYO9B, NABP1, NBPF20, NCF4, NCOA3, NCOR2, NECTIN4, NEDD4L, NEDD9, NFE2L3, NFKBIA, NFYB, NIM1K, NLRP7, NMNAT2, NR2F2, NR2F6, NR5A1, NRIP1, NT5E, NUAK2, NUDT4B, NUPR1, OPA3, OPTC, OTOS, OTUD3, OXA1L, OXGR1, PACSIN2, PARVA, PCDH10, PDE4D, PDGFB, PDLIM5, PGF, PGRMC2, PHYHIP, PI4KA, PIK3CB, PIM1, PIM3, PIP4K2A, PIP5K1C, PKP2, PLA2G2C, PLA2G6, PLCL2, PLEKHA2, PLEKHA6, PLGRKT, PLPP7, PLXND1, POLI, PPFIBP2, PPIAL4G, PPM1B, PPP1CB, PPP1R15B, PRKAG2, PRKCH, PRKCZ, PSD4, PSG11, PSG2, PSG3, PSG4, PSG5, PSG6, PSG7, PSG8, PSG9, PTGES, PTK2B, PTMA, PTP4A2, PTPN1, PTPN21, PTPN3, PTPRF, PTTG2, PUM1, PWWP2B, PXDC1, PXDN, PXN, RAD23B, RAI14, RALBP1, RANBP3L, RAP2B, RAPGEF1, RASAL2, RASL11B, RBL2, RBM47, RBPMS, RCOR1, RECQL5, RELL1, RHOU, RILPL1, RIN3, RPL17, RREB1, RXRA, S100P, SASH1, SCAF4, SCARA3, SCD, SCGB1A1, SDC1, SENP8, SERPINE1, SESTD1, SH3BP4, SH3BP5, SIAH1, SIN3B, SKP2, SLC10A1, SLC20A2, SLC25A15, SLC25A19, SLC2A1, SLC2A3, SLC39A10, SLC5A10, SLC7A2, SLC7A8, SLCO4A1, SMAD3, SMAD7, SMIM2, SMIM8, SMYD3, SNX2, SNX27, SNX5, SOCS3, SP1, SP3, SP6, SPATA3, SPATA31G1, SPTSSA, SRRM1, ST3GAL1, STK10, SYT16, SYT17, TAC4, TAF1B, TALDO1, TBC1D10A, TBX3, TCF7L2, TDRP, TEAD1, TEAD3, TENM3, TET3, TEX14, TEX46, TFAP2C, TFDP2, TFPI, TGIF1, THSD7A, TIMP3, TLE1, TLE3, TLE5, TLE6, TLK1, TMC1, TMC5, TMED10, TMEM184B, TNFAIP3, TNRC18, TNS3, TRIB1, TRIB3, TRIM71, TRIO, TSPAN9, TTC7B, TULP1, TYRO3, UBALD2, UBASH3B, UBE2E1, UBE2F, UBE2H, UBXN11, UPP1, URB2, USP32, VASP, VAV2, VGLL1, VGLL3, VPS37B, VSIR, WDR1, WDR18, WDR89, WEE1, WNT7A, WSB1, XCR1, YPEL2, ZBTB7A, ZCCHC8, ZFP36L1, ZMYND8, ZNF217, ZNF292, ZNF366, ZNF468, ZNF488, ZNF552, ZNF808, ZNF83
Column: 41467_2024_45669_MOESM6_ESM.xlsx-MED1_EVTD3-Closest_Gene

Genes (298): A2ML1, A4GALT, AAK1, ABCA4, ABCB9, ABCG2, ABLIM2, ACTN1, ACTN4, ADCY10, AFAP1L1, AHNAK, AK7, ALDH8A1, AMOTL2, ANGPT4, ANXA1, AOPEP, AP5B1, APBB1IP, ARHGAP31, ARID3A, ARID5B, ARNT, ASPSCR1, AXIN1, AXIN2, BCAR3, BEAN1, BICRA, BIN2, BZW2, C1QTNF6, C1orf21, CACNB4, CCNE1, CD200, CDC42EP4, CDC42SE2, CDH5, CDK19, CDK7, CEP128, CEP41, CGA, CHI3L2, CHRM5, CHSY1, CILK1, CLIP1, CLNK, CMIP, CNOT11, COL4A2, COLEC12, CRYBG2, CSF2RB, CSGALNACT1, CSH1, CSNK1A1, CSRP1, CYP11A1, CYRIA, CYTH3, DAP3, DCAF5, DDX59, DGKZ, DIP2B, DLG5, DNM2, DOCK9, DOT1L, EEF1A1, EEFSEC, EFNA1, ELF3, EPAS1, EPS15L1, ERICH1, ERRFI1, ESRRG, FAM156A, FHL2, FHOD3, FLNB, FLVCR2, FNDC3B, FOS, FOXJ3, FOXR1, FRMD4A, GAB2, GADD45G, GALNT2, GCM1, GJA5, GLDC, GLI3, GNA12, GNG12, GPR156, GPR32, GPR78, GRAMD2A, GRB2, GREB1L, GRHL1, GRK3, GSE1, HCAR2, HDAC5, HEG1, HERC3, HRH1, HS6ST1, HSD3B1, HSPB1, ID3, IER2, IFT88, IGF2BP3, IGFL1, IGSF3, IGSF5, IL1RAP, IQSEC1, IRF2BP2, KCNQ1, KCTD7, KIAA1671, KLF6, KLRG2, KRT8, KSR1, LAMC2, LEP, LGR4, LIMA1, LMO4, LRCH1, LRRC32, LRRFIP1, LSM4, LYN, MAML2, MAML3, MAN1A2, MAST4, MBNL2, MED16, METTL21C, MGAT3, MGLL, MGME1, MICAL2, MLLT1, MMP14, MOB3B, MSX2, MTMR7, MYO10, MYO9A, MYO9B, NCF4, NCMAP, NECTIN4, NEDD4L, NEDD9, NET1, NLRP7, NMNAT2, NR6A1, NT5E, NUPR1, OPA3, OPTC, OSCP1, PACSIN2, PARVA, PDE4D, PDLIM5, PGF, PGPEP1, PIK3C2B, PIP4K2A, PIP5K1C, PKD1L2, PKP2, PLA2G6, PLEKHA6, PLPP7, PLXND1, PPFIBP2, PRKAG2, PRKCE, PRKCH, PRKCZ, PSD4, PSG11, PSG2, PSG3, PSG4, PSG5, PSG8, PSG9, PTGES, PTK2B, PTPN21, PTPN3, PTPRF, PWWP2B, PXDC1, PXDN, PXN, RAB8B, RAD23B, RAD51B, RAI14, RALBP1, RAPGEF1, RASAL2, RBM47, RHOU, RILPL1, RIN3, RREB1, RXRA, S100P, SAP30BP, SASH1, SCARA3, SCFD2, SGPP1, SH3BP5, SKP2, SLC20A2, SLC25A15, SLC2A3, SLC38A11, SLC7A2, SLC7A8, SLCO4A1, SMAD3, SMYD3, SP6, STK10, SYN3, SYT17, SYTL3, TACC1, TALDO1, TBC1D1, TBC1D10A, TCF7L2, TEAD1, TEAD3, TENM3, TET3, TFDP2, TFPI, TGIF1, THRB, THSD7A, TLE1, TLE6, TLK1, TMC1, TMC5, TNFRSF8, TNRC18, TNS3, TOM1, TRIM71, TRIO, TSPAN14, TTC7B, TUFT1, TYRO3, UBASH3B, UBE2H, UBXN11, UPP1, USP32, VAC14, VAV2, VGLL1, VGLL3, VTI1A, WDR18, WNT7A, ZNF292, ZNF366, ZNF468, ZNF552, ZNF808, ZNF83, ZNRF1
Column: 41467_2024_45669_MOESM6_ESM.xlsx-MED1_EVTD3-Overlap_Genes

Genes (266): ABCA4, ABCG2, ABHD11, ACTB, ADAMTS1, ADGRG6, AFAP1, AFAP1L1, AHNAK, ALDH3B2, ALDH8A1, AMPD3, APH1B, APOO, ARHGAP10, ARHGEF16, ARID3A, ARPC1B, ARSG, ASAP3, ASCL2, ASPSCR1, AVEN, AXIN1, AZIN1, BAIAP2L1, BCAR3, BOLA3, BZW2, C1QTNF6, CAP1, CBLB, CCDC97, CCNB1, CCNB2, CCNE1, CCR1, CCRL2, CD200, CD47, CDC42SE2, CDH5, CDK17, CDK7, CDKN1C, CEP128, CHMP1B, CHSY1, CLDN3, CMTM3, COL21A1, COTL1, CREB3, CROCC, CSF2RB, CSGALNACT1, CSH1, CSH2, CTSL, CYP11A1, CYP2W1, CYRIA, DENND2A, DENND4A, DERL3, DIO2, DLX4, DOCK5, DPRX, DUSP5, EEFSEC, EFNA1, EHBP1, EIF4H, ELF4, EPAS1, ERVH48-1, ESD, FAIM, FAM156A, FHDC1, FHL2, FHOD3, FLNB, FLT1, FNDC3B, FOS, FSTL3, GAA, GATA2, GATA3, GCM1, GCSH, GHSR, GJA5, GM2A, GNA12, GPR32, GPR78, GRAMD1B, GRHL1, GSE1, GSK3B, GUCA2A, HABP2, HCAR2, HEG1, HIP1, HPCAL1, HS6ST1, HSPG2, HTRA4, HTT, HUNK, HYI, IER5, IL17D, IL1RAP, IQSEC1, IRF2BP2, ISM2, ITGB1, ITIH5, ITLN1, KCNQ1, KIAA1328, KLF6, KLHL31, KRT19, KRTCAP2, KSR1, LAMA4, LIFR, LRRC32, LRRFIP1, LVRN, MAPK8IP3, MBD3, MCCC2, MEAK7, MED16, MFSD2A, MGAT3, MGLL, MOB3A, MTSS2, MYCN, MYL10, MYO9B, NAV2, NCF4, NCOR2, NECTIN4, NFYB, NMNAT2, NOCT, NOTUM, NR5A1, NRIP1, NUAK2, NUDT4B, NUP153, OPA3, OR5H1, OTOS, OTUD3, OXA1L, OXGR1, PAPPA2, PARVA, PDE4D, PIM1, PIM3, PLA2G2C, PLCL2, PLIN2, PLPP7, PLXDC2, PPFIBP2, PRKAG2, PSD4, PSG1, PSG11, PSG2, PSG3, PSG5, PSG6, PSG7, PSG9, PTK2B, PTPN3, PTPRE, PTPRF, PXDC1, PXN, RAD23B, RALBP1, RAPGEF1, RBL2, RCC2, RFK, RHOU, RILPL1, RXRA, SASH1, SCAF4, SEMA4C, SERPINB9, SH3BP5, SH3PXD2B, SKP2, SLC10A1, SLC23A2, SLC25A15, SLC25A19, SLC2A1, SLC2A14, SLC2A3, SLC5A10, SLCO4A1, SMAD3, SMYD3, SP3, SPATA3, SPATA9, SPTSSA, STH, SYNE3, SYT8, TAC4, TACC1, TAF1B, TBC1D10A, TCEA3, TCF7L2, TEAD1, TEAD3, TENM3, TET3, TEX14, TFPI, TIMP3, TLE6, TMED10, TMEM184B, TNFAIP2, TNS3, TRABD2A, TRIM71, TRIO, TSEN2, TULP1, UBASH3B, USH2A, VASP, VGLL3, VSIR, WEE1, WIPF1, WIPI1, XCR1, YPEL2, ZBTB10, ZFP36L1, ZNF331, ZNF704
Column: 41467_2024_45669_MOESM6_ESM.xlsx-MED1_EVTD8-Closest_Gene

Paper: PMC10861538 (part 4 of 7)
